Paper: PMC9682094
Source: Rummagene, which extracts columns of genes from supplementary tables. Genes are given as human symbols even where the study used another organism, and not in the table's order.

Column: Table2.XLSX-Effector_T_cell_dataset-Feature; Table3.XLSX-Effector_T_cell_dataset-Feature_name
Caption: Click here for additional data file
Genes (205): ZFP36L2, GBP5, CD69, KLF6, PRF1, PPP2R5C, CD7, AOAH, SAMD3, IFITM1, PLEKHA2, GZMK, PRSS23, SYNE2, SPON2, IKZF2, STMN1, NOSIP, H1-2, CD247, VIM, ENC1, MYADM, LMNA, CXCR4, KIR3DL1, SH3BP5, CDK2AP2, FOSL2, ATP2B4, RHOB, RGS2, CD38, CREM, IFNG, TPT1, PTGDR, EZR, ID2, TIGIT, H1-4, JUNB, RUNX3, PIK3R1, MYBL1, SLAMF7, CXCR3, PTPRE, TCF7, DDIT4, RGS1, KLRC3, CD74, STOM, F2R, GIMAP4, DUSP4, SLA2, PPP1R14B, LCP1, PDE4B, IER2, DUSP1, TTC38, USP28, TNFAIP3, MYOM2, GGA2, SPOCK2, METRNL, SMAD7, CMC1, CEP78, PRDM1, ISG15, ZNF331, KLRC1, ABI3, NFKBIA, CD160, FLNA, APMAP, ZEB2, CHI3L2, FYN, CD63, SH2D2A, ANXA2, ITM2A, SELL, NCR3, ACTB, ALOX5AP, BHLHE40, LMNB1, SAT1, HSPA1B, TUBB, ARID5B, IRF1, CTSC, AHNAK, MYO1F, FCRL3, FGFBP2, CD244, IFITM2, MT2A, PPP1R15A, PDE4D, TSPYL2, PECAM1, SLC2A3, H4C3, PPP1R16B, ITGB7, LITAF, TENT5C, KLRG1, FOS, RNF19A, JUN, FTL, HOPX, IL2RG, ATF3, C12orf75, PLEK, LAG3, MACF1, DUSP2, CD52, CX3CR1, FTH1, ANXA1, CCL5, THEMIS, IFITM3, PARP8, S100A6, CST7, CD8A, H3-3B, CD300A, MATK, PIM1, IL7R, FGR, PFN1, BATF, CCL4, C1orf162, S100A11, H1-3, HSPA1A, ZFP36, CD8B, LGALS1, S100A10, ITGB2, KLRD1, NKG7, SIT1, ZC3H12A, FCRL6, NCR1, GNLY, CTSW, GATA3, ZNF683, IFIT2, JUND, OASL, SLFN5, PYHIN1, S100A4, HSPA5, GZMA, NR4A2, TSC22D3, ZBP1, PMAIP1, TMSB4X, NCOR2, IL32, FCGR3A, ZFP36L1, TYROBP, GZMH, SRRT, CEMIP2, MT1E, TUBA1B, CDKN1A, ADGRG1, ETS1, LTB, B2M, S1PR5, ATG2A, ZBTB38, GZMB, TUBA4A, KLRF1, SYTL3

Column: Table2.XLSX-Memory_T_cell_dataset-Feature; Table3.XLSX-Memory_T_cell_dataset-Feature_name
Caption: Click here for additional data file
Genes (215): CDK2AP2, ZNF683, TPT1, H4C3, FOSB, RHOB, RGS1, PECAM1, ZEB2, ANXA5, ZBTB38, VIM, ZFP36L2, JUND, JUN, MACF1, PDE4B, CDKN1A, ATF3, KLF10, BACH2, CD69, HSPA5, PASK, NELL2, PDE4D, AHNAK, CST7, TNFAIP3, HOPX, GZMK, TENT5C, ARID5B, FOS, ID1, NFKBIZ, PPP1R16B, RNF19A, LST1, LTB, FGFBP2, H1-4, IL32, C1orf162, PRF1, H3-3B, HPGD, ETS1, CRIP2, ITGB7, THEMIS, NKG7, H1-2, SLA2, NFKBIA, CCL4, TPM4, TUBB, FYN, MT2A, S100A4, FOSL2, IRF1, JUNB, ITGB2, CCL3L1, PLEKHF1, ENC1, AIF1, PPP2R5C, ZC3H12A, CD7, TIGIT, POU2F2, LMNA, VSIR, RCBTB2, IFITM1, GNLY, CAPG, SIT1, MYADM, IFITM2, CD8B, CD82, NR4A1, C12orf75, OASL, PIM1, NCOR2, RASGEF1B, CXCR3, CXCL16, LITAF, APMAP, PMAIP1, SLFN5, PPP1R14B, DUSP4, S100A6, RGS2, CEMIP2, CXCR4, ACTB, OPTN, SMAD7, ZNF331, ID3, SLC2A3, GGA2, AQP3, CTSW, EZR, CD52, FTH1, BCL6, ANXA1, KLF6, CCL5, IFI6, CTSS, IL7R, FLNA, PYHIN1, BATF, B2M, H1-3, PLEKHA2, KLRB1, TSC22D3, NOSIP, RUNX3, MYO1F, DUSP2, NR4A3, STMN1, GPR171, TSPYL2, SYTL3, GPR183, ITGB1, TNFRSF4, LCP1, MAP3K8, PTPRE, TUBA1B, ZFP36, SAT1, CTSC, TIAM1, AUTS2, CD79B, MAFF, METRNL, ALOX5AP, RGS16, NCF1, PPP1R15A, TCF7, S100A10, TMSB4X, SAMD3, S100A11, CCR7, ATP2B4, LRRN3, STAT1, TNFRSF1B, SELL, BCL9L, TIMP1, LYAR, CREM, ID2, GATA3, DUSP1, FTL, NCR3, SH3BP5, CD63, ANXA2, CD9, PARP8, PIK3R1, ISG15, ATG2A, CD247, RORA, CISH, BHLHE40, LGALS1, AREG, DDIT4, IER2, GBP5, TUBA4A, PFN1, SYNE2, XCL1, CD8A, SRRT, ITM2A, NR4A2, IL2RG, GIMAP4, GZMA, MMP25, GZMB, IFITM3, ACTN4, CD74, KLRG1, ZFP36L1, SPOCK2, APOBEC3G

Column: Table2.XLSX-Naive_T_cell_dataset-Feature; Table3.XLSX-Naive_T_cell_dataset-Feature_name
Caption: Click here for additional data file
Genes (140): SAT1, H2AC6, CCR7, ACTB, CRTAM, FOSB, H4C3, TENT5C, IL7R, LITAF, S100A6, NFKBIZ, TPM4, PIK3R1, BACH2, ZNF331, VSIR, PFN1, CD247, NCOR2, ITM2C, ZBTB38, H1-3, LMNA, IFITM3, LRRN3, RASGEF1B, SOX4, HSPA5, IFITM1, FTH1, ZC3H12A, ETS1, MT2A, SLC2A3, ABLIM1, CD8A, CXCL16, ZFP36L2, CDKN1A, CD7, ANXA5, SPOCK2, H1-2, SELL, DUSP1, RHOB, RNF19A, SIT1, SMAD7, MAFF, SGK1, CD74, FOSL2, APMAP, NR4A1, VIM, ARID5B, CD52, ITGB7, CCL5, JUND, NOSIP, CTSC, FOS, H3-3B, CEMIP2, IL32, ALOX5AP, TUBA1B, PMAIP1, TKT, TUBB, SYNE2, DDIT4, ID1, H1-4, THEMIS, TUBA4A, ITM2A, IRF1, TSPYL2, SAMD3, ITGB1, RGS2, NFKBIA, SLFN5, ID2, GPR183, STMN1, JUNB, TCF7, PDE4D, TSC22D3, HPGD, ITPRIP, LTB, MYADM, B2M, NR4A2, H2AC21, PPP1R15A, CISH, PDE4B, AQP3, NKG7, H1-5, GIMAP4, S100A11, CD8B, PIM1, TMSB4X, LCP1, CREM, PASK, CXCR4, NELL2, DUSP2, GATA3, ZFP36, TNFAIP3, TPT1, IER2, S100A10, CTSW, ZFP36L1, S100B, CD69, SYTL3, IFITM2, S100A4, EZR, ID3, AREG, KLF6, JUN, C1orf162, RORA, ITGB2, FTL

Column: Table7.XLSX-effector_T_cells-Genes_in_three_optimal_feature_sets
Caption: Click here for additional data file
Genes (18): TMSB4X, IL32, FTH1, CST7, CMC1, GZMA, B2M, IL7R, PFN1, ACTB, SELL, ZFP36, TUBA4A, IFITM2, GZMK, PRF1, PMAIP1, H3-3B

Column: Table7.XLSX-effector_T_cells-Genes_in_two_optimal_feature_sets
Caption: Click here for additional data file
Genes (26): HSPA5, DDIT4, NR4A2, KLF6, DUSP4, CD69, S100A10, PPP1R14B, TNFAIP3, JUN, CX3CR1, CDK2AP2, FGR, CREM, BHLHE40, SLC2A3, NFKBIA, IFITM3, GZMB, OASL, LITAF, H1-2, SPOCK2, TSC22D3, PDE4B, GIMAP4

Column: Table7.XLSX-effector_T_cells-Genes_in_one_optimal_feature_set
Caption: Click here for additional data file
Genes (60): ITGB7, CD74, CHI3L2, DUSP1, NOSIP, VIM, KLRG1, LGALS1, CD63, AOAH, SAMD3, FCRL6, PTGDR, METRNL, PECAM1, ANXA2, FCRL3, IFITM1, PLEK, ZBTB38, CD160, SIT1, KIR3DL1, APMAP, CD52, ZNF331, LMNA, MYADM, ANXA1, ALOX5AP, JUNB, RHOB, CXCR4, ATP2B4, CCL5, ZFP36L2, ZFP36L1, NCR3, ADGRG1, S100A4, ZBP1, ETS1, TPT1, TIGIT, LTB, SLFN5, PYHIN1, KLRC3, KLRF1, S100A11, NKG7, ZNF683, NCOR2, FCGR3A, S100A6, FOS, GNLY, CTSW, MYOM2, DUSP2

Column: Table7.XLSX-memory_T_cells-Genes_in_three_optimal_feature_sets
Caption: Click here for additional data file
Genes (27): NFKBIA, CCL5, VIM, TUBA4A, FOS, PFN1, B2M, FTH1, DUSP1, ACTB, CD8A, TPT1, H3-3B, ZFP36, LGALS1, SELL, CD52, LTB, ZFP36L2, S100A4, CXCR4, IL7R, KLF6, TMSB4X, ZFP36L1, H4C3, IL32

Column: Table7.XLSX-memory_T_cells-Genes_in_two_optimal_feature_sets
Caption: Click here for additional data file
Genes (67): ZC3H12A, PPP1R15A, METRNL, OASL, DUSP2, C1orf162, SLC2A3, H1-4, PPP1R16B, H1-3, TCF7, AREG, BHLHE40, ZEB2, PPP1R14B, TPM4, HSPA5, TIMP1, MYADM, SIT1, DDIT4, CDK2AP2, EZR, TSC22D3, RGS1, PDE4D, SLA2, CD69, ZNF331, S100A11, NR4A2, DUSP4, H1-2, CXCR3, GIMAP4, LITAF, SYTL3, JUND, IFITM1, CTSC, RUNX3, LMNA, TNFAIP3, RGS2, PDE4B, CREM, MT2A, TSPYL2, NCOR2, ITM2A, PMAIP1, ANXA2, PIK3R1, TENT5C, TNFRSF1B, NOSIP, FOSL2, SMAD7, PLEKHA2, SRRT, ITGB1, IFITM2, JUNB, GZMA, SPOCK2, CDKN1A, RNF19A

Column: Table7.XLSX-memory_T_cells-Genes_in_one_optimal_feature_set
Caption: Click here for additional data file
Genes (118): CCL3L1, STAT1, CD8B, GBP5, ACTN4, ANXA1, HPGD, ALOX5AP, THEMIS, CD79B, FLNA, NR4A1, GATA3, MAFF, TUBB, C12orf75, STMN1, ENC1, PLEKHF1, ISG15, ANXA5, NCF1, NR4A3, RORA, JUN, SH3BP5, SYNE2, CD74, CD63, CISH, AHNAK, ATG2A, GZMK, FGFBP2, MYO1F, APMAP, RASGEF1B, MMP25, POU2F2, VSIR, CD247, CXCL16, AQP3, BATF, S100A10, LCP1, RHOB, CD9, GPR183, APOBEC3G, ATF3, CD82, NELL2, HOPX, KLF10, GPR171, CTSS, PYHIN1, BCL9L, PIM1, FYN, AUTS2, BACH2, CD7, NKG7, TNFRSF4, MAP3K8, NFKBIZ, SLFN5, CEMIP2, NCR3, PRF1, IER2, XCL1, PTPRE, ID3, CCR7, PARP8, OPTN, FTL, LYAR, KLRG1, IFITM3, ZBTB38, CST7, CCL4, PECAM1, GNLY, PASK, IFI6, LST1, FOSB, TIGIT, CTSW, CAPG, GGA2, SAMD3, ATP2B4, S100A6, IL2RG, PPP2R5C, KLRB1, TUBA1B, MACF1, AIF1, BCL6, RCBTB2, ETS1, ID1, TIAM1, ID2, SAT1, IRF1, CRIP2, RGS16, ZNF683, ITGB7, ARID5B

Column: Table7.XLSX-naïve_T_cells-Genes_in_three_optimal_feature_sets
Caption: Click here for additional data file
Genes (13): ACTB, DUSP1, JUN, KLF6, FTH1, IL32, FOS, B2M, TSC22D3, PFN1, H4C3, H3-3B, ZFP36

Column: Table7.XLSX-naïve_T_cells-Genes_in_two_optimal_feature_sets
Caption: Click here for additional data file
Genes (16): JUNB, TNFAIP3, PPP1R15A, ID3, SELL, TMSB4X, EZR, LTB, IFITM1, SLC2A3, LITAF, MYADM, TPT1, TSPYL2, H1-2, NR4A2

Column: Table7.XLSX-naïve_T_cells-Genes_in_one_optimal_feature_set
Caption: Click here for additional data file
Genes (10): ZFP36L2, H1-4, AREG, TENT5C, H1-3, HSPA5, ZNF331, NFKBIA, GIMAP4, VIM

Column: Table1.XLSX-Effector_T_cell_dataset-Feature_name
Caption: Click here for additional data file
Genes (204): CDK2AP2, NKG7, DDIT4, KLRG1, TCF7, F2R, ISG15, ARID5B, HSPA1B, RGS2, SH2D2A, FCRL6, ZEB2, SELL, LMNA, KIR3DL1, C12orf75, FTL, ZBTB38, PTGDR, MYBL1, HOPX, IKZF2, IFITM1, VIM, SYNE2, FLNA, SIT1, PFN1, H1-4, FCGR3A, HSPA1A, NFKBIA, LGALS1, KLRC3, ZC3H12A, H1-2, ZBP1, C1orf162, NR4A2, MACF1, FOS, ZFP36L2, LMNB1, IER2, ZNF683, ZFP36L1, MYO1F, ANXA1, PECAM1, ALOX5AP, ADGRG1, IFITM3, PRF1, CD300A, TYROBP, CD38, CEMIP2, CCL4, METRNL, SPON2, CEP78, NOSIP, PIM1, CTSW, ACTB, DUSP2, SLA2, CMC1, TPT1, S100A10, CHI3L2, CDKN1A, CD244, GZMB, ATG2A, CD69, GGA2, TSPYL2, TIGIT, SLFN5, ITGB7, ABI3, PPP1R14B, TENT5C, FTH1, EZR, TSC22D3, GIMAP4, NCOR2, PPP1R15A, SMAD7, PPP2R5C, CREM, LITAF, ANXA2, S100A4, KLRF1, PDE4D, SAT1, CD160, CD63, FCRL3, MYADM, RUNX3, FOSL2, ATP2B4, TTC38, FYN, PLEKHA2, GBP5, S1PR5, DUSP1, RHOB, CD74, PARP8, CD247, AOAH, PRSS23, GNLY, AHNAK, PYHIN1, H4C3, GZMK, DUSP4, PRDM1, PLEK, HSPA5, S100A11, FGFBP2, MATK, LCP1, LAG3, JUN, USP28, IL32, ZNF331, SRRT, JUND, SLC2A3, ETS1, BHLHE40, SH3BP5, KLF6, IL2RG, TUBA1B, H1-3, ATF3, BATF, APMAP, NCR3, CXCR4, H3-3B, IFNG, SYTL3, NCR1, B2M, CST7, FGR, STMN1, CD8B, THEMIS, RNF19A, S100A6, ENC1, ID2, SAMD3, GATA3, PPP1R16B, KLRC1, IFITM2, KLRD1, CX3CR1, TMSB4X, PIK3R1, STOM, IRF1, MT1E, ZFP36, TUBA4A, SPOCK2, OASL, TUBB, GZMA, PMAIP1, LTB, JUNB, CXCR3, IL7R, CTSC, PDE4B, PTPRE, CD7, MT2A, SLAMF7, RGS1, ITM2A, MYOM2, IFIT2, CD8A, TNFAIP3, CD52, CCL5, GZMH

Column: Table1.XLSX-Memory_T_cell_dataset-Feature_name
Caption: Click here for additional data file
Genes (214): KLF6, CD52, DUSP1, TPM4, SYNE2, GZMK, IFITM2, RGS16, MAFF, OASL, DUSP4, TCF7, PPP1R15A, ZNF683, MYO1F, DDIT4, THEMIS, TMSB4X, CDKN1A, SMAD7, BHLHE40, XCL1, STAT1, CCL3L1, PRF1, RCBTB2, CCL5, ANXA2, TNFAIP3, CISH, PPP1R14B, CD8B, CD82, AREG, S100A4, DUSP2, CD74, SIT1, GIMAP4, KLRB1, JUN, GPR171, FTL, MACF1, EZR, IFITM3, SH3BP5, MAP3K8, IFI6, ACTN4, LST1, IL32, METRNL, ATP2B4, CD63, SLFN5, NKG7, CD7, ANXA5, NELL2, PASK, TENT5C, CDK2AP2, ACTB, H1-2, IFITM1, LRRN3, H1-3, VSIR, CD9, VIM, RGS1, NFKBIZ, MYADM, JUNB, CD79B, MMP25, KLF10, BACH2, GGA2, RORA, MT2A, SRRT, LMNA, PPP1R16B, ISG15, CST7, HOPX, LTB, CD247, IL7R, NOSIP, CXCL16, PIM1, ALOX5AP, H1-4, H3-3B, NFKBIA, TSC22D3, SLA2, ITGB7, LCP1, B2M, LITAF, FLNA, SAMD3, ITM2A, JUND, ZFP36L1, BATF, IER2, SPOCK2, ARID5B, ID2, ID1, TUBA4A, HPGD, SYTL3, CREM, S100A11, ZBTB38, PTPRE, CCL4, PECAM1, LYAR, STMN1, FGFBP2, BCL6, GNLY, C1orf162, TSPYL2, FOS, PDE4D, CAPG, TUBB, NCOR2, BCL9L, AHNAK, GZMB, APOBEC3G, PFN1, PMAIP1, SELL, POU2F2, ZEB2, IL2RG, AQP3, ENC1, S100A10, CTSS, ZFP36, TUBA1B, SAT1, PPP2R5C, FYN, AIF1, ITGB1, GPR183, C12orf75, TPT1, ETS1, TNFRSF4, CCR7, PARP8, GBP5, RUNX3, NCF1, RNF19A, ATG2A, FOSB, PLEKHF1, NCR3, PIK3R1, KLRG1, CD8A, CTSW, S100A6, CRIP2, PLEKHA2, CTSC, NR4A3, GATA3, H4C3, ZC3H12A, NR4A1, FTH1, OPTN, ANXA1, RHOB, AUTS2, SLC2A3, TIAM1, FOSL2, LGALS1, TIGIT, NR4A2, TNFRSF1B, GZMA, ZNF331, PYHIN1, APMAP, ID3, ZFP36L2, HSPA5, TIMP1, ATF3, CXCR4, IRF1, CEMIP2, CD69, PDE4B, RASGEF1B, RGS2, CXCR3

Column: Table1.XLSX-Naive_T_cell_dataset-Feature_name
Caption: Click here for additional data file
Genes (139): SOX4, H3-3B, DDIT4, RHOB, TCF7, S100A10, SMAD7, IER2, ZNF331, IL7R, CD74, ZBTB38, NR4A2, NELL2, TUBB, ABLIM1, SAMD3, HPGD, SLFN5, H2AC21, FOS, H2AC6, CD247, HSPA5, CD69, SYNE2, PFN1, PIK3R1, ID1, SYTL3, CD7, B2M, JUN, ID3, SPOCK2, H1-2, CRTAM, FTH1, MT2A, TKT, ITGB2, H1-5, AREG, PPP1R15A, NR4A1, IRF1, S100A11, CCL5, RASGEF1B, ETS1, FOSL2, MYADM, GATA3, LRRN3, C1orf162, NKG7, TUBA1B, TUBA4A, TPT1, CREM, MAFF, BACH2, TSC22D3, THEMIS, TNFAIP3, ZFP36L1, ZC3H12A, NCOR2, ZFP36L2, TPM4, CD8A, CXCL16, VIM, TMSB4X, CCR7, CXCR4, ITGB1, RNF19A, CTSW, AQP3, SGK1, PDE4D, ITGB7, DUSP1, LTB, H1-4, ITM2C, SLC2A3, ZFP36, NOSIP, EZR, CDKN1A, CISH, GIMAP4, H4C3, DUSP2, LITAF, TSPYL2, CD8B, PDE4B, STMN1, ACTB, CD52, JUNB, LMNA, CTSC, ANXA5, GPR183, CEMIP2, PMAIP1, S100A6, IL32, S100A4, RORA, IFITM1, IFITM2, ARID5B, FOSB, H1-3, SELL, SAT1, TENT5C, APMAP, JUND, PIM1, FTL, VSIR, LCP1, ITPRIP, NFKBIA, ID2, KLF6, SIT1, PASK, ITM2A, NFKBIZ, ALOX5AP, RGS2, IFITM3
